Paper: PMC11294833 (part 2 of 4)
Gene lists read by software from the paper's tables and supplementary files (Rummagene). Names were converted to human gene symbols, whatever the organism studied; row order is not kept.

Column: mmc3.xlsx-A_Differential_analysis-Unnamed_0
Genes (1750): AAAS AARS2 AATF ABCC1 ABCC3 ABCC5 ABCD3 ABCF1 ABCF2 ABHD12 ACAA1 ACAA2 ACACA ACACB ACAD8 ACAD9 ACADM ACADS ACADSB ACADVL ACAT1 ACBD3 ACBD5 ACIN1 ACLY ACO2 ACOT1 ACOT7 ACOT9 ACSF3 ACSL3 ACSM3 ACSS1 ACTA2 ACTG1 ACTL6A ACTN1 ACTN4 ACTR2 ACTR3 ACYP2 ADAR ADNP AFAP1 AFF4 AGFG1 AGMAT AGO2 AGPS AHCTF1 AHCY AHCYL2 AHNAK AHNAK2 AHSA1 AIFM1 AIFM2 AIMP2 AK2 AKAP1 AKAP13 AKAP8 AKR1B1 AKR1B10 AKR1B15 AKR1C1 AKR1C2 AKR1C3 ALAS1 ALDH18A1 ALDH1A1 ALDH1B1 ALDH2 ALDH3A1 ALDH3A2 ALDH3B1 ALDH4A1 ALDH7A1 ALG2 ALYREF ANAPC7 ANK3 ANKLE2 ANKRD17 ANLN ANTXR1 ANXA1 ANXA11 ANXA4 ANXA7 AP1G1 AP2A1 AP2B1 AP2M1 AP2S1 APOBEC3D AQR ARCN1 ARF1 ARF4 ARF5 ARF6 ARFGAP1 ARGLU1 ARHGEF17 ARID1A ARID1B ARL1 ARL6IP4 ARL8A ARPC2 ARPC3 ARPC4 ASCC1 ASCC2 ASCC3 ASPH ATAD1 ATAD2 ATAD3A ATAD3B ATL3 ATP13A1 ATP1A1 ATP2A2 ATP2B4 ATP2C1 ATP5F1A ATP5F1B ATP5F1C ATP5MF ATP5MG ATP5MK ATP5PD ATP5PO ATP6V0D1 ATP6V1A ATP6V1G2 ATRX ATXN2L AUP1 AURKB AXL BABAM2 BAG2 BASP1 BAZ1A BAZ1B BCAP31 BCAS2 BCKDHA BCKDK BCLAF1 BET1 BLM BLVRA BMS1 BOD1L1 BOLA2 BOP1 BPHL BPTF BRCA1 BRD4 BRIP1 BRIX1 BTF3 BTRC BUB3 BUD13 BZW1 C17orf75 C1QBP C1orf35 C1orf53 C8orf82 CAD CALD1 CAMK2D CAND1 CANX CAPN1 CAPN2 CAPNS1 CAPRIN1 CAPZA1 CAPZA2 CAPZB CARM1 CAST CAV1 CAVIN1 CBX1 CBX3 CBX5 CCAR1 CCAR2 CCDC12 CCDC137 CCDC47 CCDC6 CCDC78 CCNK CCNT1 CCT2 CCT3 CCT4 CCT5 CCT6A CCT7 CCT8 CD2BP2 CD44 CDC16 CDC27 CDC40 CDC42 CDC5L CDC73 CDCA2 CDCA5 CDCA8 CDH2 CDIPT CDK1 CDK13 CDK5RAP1 CDK9 CDS2 CEBPB CEBPZ CELF1 CENPF CENPV CEP350 CFL1 CHAMP1 CHCHD3 CHCHD4 CHD4 CHERP CHMP4B CHMP6 CHTOP CISD2 CIT CIZ1 CKAP4 CKAP5 CLCC1 CLINT1 CLMN CLPB CLPX CLTA CLTC CLUH CMAS CMC4 CMTR1 CNOT1 CNOT12 CNOT9 CNP COASY COIL COMT COPA COPB1 COPS3 COQ6 COQ8A COQ8B CORO1B CORO1C COX17 COX4I1 COXFA4 CPNE1 CPNE3 CPNE4 CPNE7 CPOX CPS1 CPSF1 CPSF2 CPSF3 CPSF4 CPSF6 CPSF7 CPT1A CPT2 CREBBP CRIP1 CRKL CRNKL1 CRNN CROCC CRYZ CS CSDE1 CSE1L CSNK1E CSNK2A3 CSRP2 CSTB CSTF1 CSTF2 CSTF3 CTAGE6 CTBP2 CTNNA1 CTNNB1 CTNND1 CTPS1 CTR9 CTSB CTTN CUL4A CUL4B CUX1 CWC15 CYFIP2 CYP24A1 CYP2S1 DAP3 DARS1 DARS2 DBN1 DBT DCAF7 DCBLD2 DCD DCTN1 DCTN2 DDX1 DDX10 DDX17 DDX18 DDX21 DDX23 DDX24 DDX27 DDX28 DDX31 DDX39B DDX3X DDX3Y DDX42 DDX46 DDX47 DDX5 DDX50 DDX52 DDX54 DDX56 DDX6 DDX60L DECR1 DECR2 DEK DERL1 DGUOK DHCR7 DHRS7 DHX15 DHX16 DHX29 DHX30 DHX35 DHX36 DHX37 DHX38 DHX57 DHX8 DHX9 DIDO1 DIMT1 DIS3 DKC1 DLAT DLD DLST DMAP1 DNAJA1 DNAJA2 DNAJA3 DNAJB6 DNAJC11 DNAJC13 DNAJC7 DNM3 DNMT1 DNTTIP2 DOCK7 DPF2 DPM1 DPM3 DPY30 DPYSL2 DRG1 DSG2 DSP DSTN DUT DYNC1H1 DYNLL1 EARS2 EBNA1BP2 ECH1 ECHDC1 ECHS1 ECI1 ECI2 ECT2 EDC3 EDC4 EEA1 EEF1B2 EEF1D EEF1E1 EEF1G EEF2 EFHD2 EFTUD2 EGFR EGLN1 EHMT1 EIF2AK2 EIF2S2 EIF2S3B EIF3A EIF3B EIF3CL EIF3D EIF3E EIF3F EIF3G EIF3H EIF3I EIF3J EIF3K EIF3L EIF4A1 EIF4A3 EIF4B EIF4G1 EIF4G2 EIF4H EIF5 EIF5AL1 EIF5B EIF6 ELAC2 ELAVL1 ELOC ELOVL5 EMD EMG1 ENO1 EP400 EPB41L1 EPB41L2 EPHA2 EPRS1 EPS8L2 ERAL1 ERBIN ERH ERLIN1 ERLIN2 ERO1A ESF1 ESYT1 ESYT2 ETF1 ETFA ETFB ETFDH ETHE1 EWSR1 EXOSC10 EXOSC2 EXOSC3 EXOSC4 EXOSC5 EXOSC6 EXOSC7 EXOSC8 EXOSC9 EZR FADS2 FAHD2A FAM120A FAM120C FAR1 FARS2 FARSA FARSB FASN FASTKD1 FASTKD2 FASTKD4 FASTKD5 FBL FBLL1 FBXO22 FDXR FECH FGF2 FH FHL2 FIP1L1 FKBP15 FKBP3 FKBP4 FKBP8 FLAD1 FLNA FLNB FLOT1 FLOT2 FMR1 FN3KRP FNDC3A FNDC3B FOSL1 FOSL2 FOXRED1 FTSJ3 FUBP1 FUBP3 FUS FXR1 FXR2 G3BP1 G3BP2 G6PD GANAB GAPDH GARS1 GART GATAD2B GATD3 GCN1 GEMIN4 GEMIN5 GFM1 GFM2 GFPT1 GGCT GIGYF2 GIPC1 GLDC GLRX GLRX5 GLS GLUD2 GLYR1 GMPS GNA13 GNAI1 GNAI3 GNAS GNB1 GNG12 GNL2 GNL3 GNL3L GOLGA2 GOLGA4 GOLGB1 GOPC GOSR2 GOT2 GPATCH1 GPATCH4 GPD2 GPRC5A GPX1 GRAMD1A GRB2 GRPEL1 GRSF1 GRWD1 GSK3B GSPT1 GSTK1 GSTP1 GTF2A1 GTF2I GTF3C1 GTF3C3 GTF3C4 GTF3C5 GTPBP4 GTPBP6 H1-10 H1-3 H1-4 H2AC11 H2AC21 H2AZ2 H2BC1 H2BC4 H3-7 H4C1 HACD3 HACL2 HADH HADHA HADHB HARS2 HAUS5 HBD HCCS HCFC1 HDAC2 HDHD3 HDHD5 HDLBP HEATR1 HELLS HEXIM1 HIP1 HIVEP3 HK1 HKDC1 HLA-C HLA-G HM13 HMGCL HMOX2 HNRNPA0 HNRNPA1L2 HNRNPA2B1 HNRNPA3 HNRNPAB HNRNPC HNRNPD HNRNPDL HNRNPF HNRNPH1 HNRNPH2 HNRNPH3 HNRNPK HNRNPL HNRNPLL HNRNPM HNRNPR HNRNPU HNRNPUL1 HNRNPUL2 HP1BP3 HPCA HPGD HPRT1 HRAS HSD17B10 HSD17B12 HSDL2 HSP90AA1 HSP90AB1 HSP90B1 HSPA1A HSPA2 HSPA4 HSPA5 HSPA8 HSPA9 HSPB1 HSPBP1 HSPD1 HSPE1 HSPH1 HTATSF1 HUWE1 IARS1 IARS2 IBA57 IDH2 IDH3A IDH3B IDH3G IFI16 IGBP1 IGF2BP1 IGF2BP3 IK ILF2 ILF3 IMMT IMPDH2 INA INCENP INF2 INPP5K INTS13 INTS6 IPO7 IQGAP1 ISCA1 ISCA2 ISCU ISOC2 ISY1 ITGB1 ITGB4 ITPR3 ITPRID2 JAK1 JPT1 JPT2 JUNB JUND JUP KANK1 KATNAL2 KDELR1 KDM2A KHDRBS1 KHSRP KIAA1671 KIDINS220 KIF18B KIF20B KIF23 KIF2A KIF4A KIF5B KIFC1 KIFC3 KPNA1 KPNA2 KPNA4 KPNB1 KRT18 KTN1 KYNU L2HGDH L3MBTL2 LACTB LACTB2 LANCL2 LARP1 LARP4 LARP4B LARP7 LARS1 LARS2 LAS1L LASP1 LBR LCLAT1 LDHA LDHB LDLR LEO1 LETM1 LGALS1 LGALS3BP LIG3 LIMA1 LIMCH1 LLPH LMNA LMNB1 LMNB2 LMO7 LOC102724594 LONP1 LPCAT1 LPCAT2 LRPPRC LRRC59 LRRFIP1 LSG1 LSM12 LSM14A LUC7L2 LUC7L3 LUZP1 LYAR LYRM7 MACF1 MACROH2A1 MAGOH MAIP1 MAP1B MAP4 MAPK1IP1L MAPRE1 MARCKS MARS1 MAT2A MAT2B MATR3 MAVS MBD1 MBD3 MBNL2 MBOAT7 MCCC1 MCCC2 MCM2 MCM3 MCM3AP MCM4 MCM5 MCM6 MCM7 MCU MDH2 MDN1 MED1 MED23 METTL17 MFF MGA MGME1 MGST1 MGST3 MICU2 MISP MKI67 MLF2 MLH1 MLPH MOCS2 MOSPD2 MPHOSPH6 MPRIP MRE11 MRM3 MRPL10 MRPL12 MRPL13 MRPL14 MRPL15 MRPL16 MRPL17 MRPL2 MRPL20 MRPL21 MRPL22 MRPL23 MRPL24 MRPL28 MRPL37 MRPL38 MRPL39 MRPL4 MRPL41 MRPL43 MRPL44 MRPL47 MRPL49 MRPL50 MRPL53 MRPL58 MRPL9 MRPS11 MRPS15 MRPS16 MRPS18A MRPS18B MRPS2 MRPS21 MRPS22 MRPS23 MRPS26 MRPS27 MRPS28 MRPS30 MRPS31 MRPS34 MRPS35 MRPS5 MRPS6 MRPS7 MRPS9 MSH2 MSH6 MSN MSRB2 MT-CO2 MTA1 MTA2 MTCH2 MTDH MTFR1 MTG1 MTHFD1 MTHFD1L MTHFD2 MTIF2 MTO1 MTPAP MTPN MTREX MTUS1 MVP MXRA7 MYBBP1A MYEF2 MYH10 MYH14 MYH9 MYL6 MYL9 MYLK MYO15B MYO18A MYO19 MYO1B MYO1C MYO1E MYO5A MYO6 MYOF NACA NADK2 NAP1L1 NARS2 NASP NAT10 NBAS NBN NCBP1 NCBP3 NCKAP1 NCOA5 NCOR1 NCOR2 NDC1 NDFIP1 NDUFA10 NDUFA5 NDUFA9 NDUFS1 NDUFS2 NDUFS3 NDUFS6 NDUFV1 NDUFV2 NEK9 NELFE NEMP1 NF2 NFS1 NFU1 NHERF2 NHS NIFK NIN NIP7 NIPSNAP2 NKRF NLRX1 NMD3 NME1 NNMT NNT NOL10 NOL11 NOL6 NOL9 NOM1 NONO NOP2 NOP56 NOP58 NOSIP NPM1 NPM3 NQO1 NR3C1 NSA2 NSDHL NSF NSFL1C NSUN2 NT5DC2 NTPCR NUBPL NUCLEOLIN NUDC NUDT16L1 NUDT19 NUDT21 NUFIP2 NUMA1 NUMB NUP107 NUP133 NUP153 NUP155 NUP160 NUP188 NUP205 NUP214 NUP35 NUP50 NUP54 NUP58 NUP62 NUP85 NUP88 NUP93 NUP98 NXF1 OAT OCIAD2 ODAD1 OGDH OGT ORC3 ORC5 OTUB1 OXCT1 P4HB PABPC1 PABPC4 PABPN1 PAF1 PAICS PAIP1 PAK2 PALLD PALS1 PARK7 PARN PARP1 PARP4 PARS2 PAWR PBXIP1 PC PCBP1 PCBP2 PCCA PCCB PCED1B PCK2 PCLAF PCM1 PCMT1 PCNA PDCD11 PDCD6IP PDE12 PDHA1 PDHB PDHX PDIA3 PDIA6 PDLIM1 PDLIM7 PDPR PDS5A PDZD11 PEF1 PES1 PEX14 PFDN2 PFKP PFN2 PGAM5 PGD PGLS PGS1 PHB1 PHB2 PHC2 PHF5A PHF6 PHLDB2 PHRF1 PIK3C2A PINX1 PITRM1 PKM PLEC PLK1 PLOD2 PLPBP PLRG1 PLS3 PML PMPCA PMPCB PMS1 PNN PODXL POGZ POLA1 POLD1 POLD4 POLDIP2 POLDIP3 POLR1E POLR1F POLR2A POLR2B POLR2C POLR2E POLR2H POLR2I POLRMT POMZP3 PON2 POP4 POTEJ PPA1 PPA2 PPIA PPIB PPIE PPIF PPIG PPIL1 PPIL4 PPL PPOX PPP1CA PPP1CB PPP1CC PPP1R10 PPP1R12A PPP1R15B PPP1R9A PPP2R1A PPP2R2A PPP4R3B PPP6R3 PRAF2 PRDX1 PRDX3 PRDX5 PREB PREX1 PRKACA PRKCA PRKDC PRMT1 PRMT5 PRORP PRPF19 PRPF3 PRPF31 PRPF38A PRPF38B PRPF4 PRPF40A PRPF6 PRPF8 PRRC1 PRRC2C PRSS3 PSAT1 PSMC1 PSMC2 PSMC3 PSMC4 PSMC5 PSMC6 PSMD2 PSMD3 PSME1 PSME2 PSME3 PSME3IP1 PSPC1 PTBP1 PTBP3 PTCD3 PTGR1 PTPN1 PTPN11 PTRH2 PUF60 PUM1 PUM3 PUS1 PYCR1 PYCR2 PYGB PYROXD2 QARS1 RAB10 RAB11B RAB11FIP1 RAB11FIP5 RAB13 RAB14 RAB18 RAB1A RAB1B RAB21 RAB2B RAB32 RAB34 RAB35 RAB3B RAB5A RAB5C RAB6A RAB7A RAB8A RAB9A RAC2 RACGAP1 RACK1 RAD21 RAD23B RAD50 RAE1 RAI1 RAI14 RALY RAN RANBP2 RANBP3 RANBP6 RANGAP1 RAP1B RAP2B RAPGEF6 RARS1 RARS2 RBBP4 RBBP6 RBBP7 RBFOX1 RBM10 RBM12B RBM14 RBM15 RBM17 RBM22 RBM25 RBM27 RBM28 RBM39 RBM47 RBM4B RBM7 RBM8A RBMS2 RBMX2 RBMXL1 RCC1 RCC1L RCC2 RCL1 RDH11 RECQL RFC2 RFC3 RFC4 RGPD2 RGPD8 RHBDD2 RHEB RHOC RHOG RHOT2 RIF1 RING1 RINT1 RIOX1 RIOX2 RIPOR2 RLIG1 RMP64 RNF121 RNF20 RNF213 RNF40 RNH1 RNMT RNPS1 RPF2 RPL10A RPL10L RPL11 RPL12 RPL13 RPL14 RPL15 RPL17 RPL18 RPL18A RPL19 RPL21 RPL22 RPL23 RPL23A RPL24 RPL26L1 RPL27 RPL27A RPL28 RPL29 RPL3 RPL30 RPL31 RPL32 RPL34 RPL35 RPL35A RPL36 RPL36AL RPL37A RPL38 RPL4 RPL5 RPL6 RPL7 RPL7A RPL8 RPL9 RPLP2 RPN1 RPN2 RPP14 RPP30 RPP38 RPRD2 RPS10 RPS11 RPS12 RPS13 RPS14 RPS15A RPS16 RPS17 RPS18 RPS19BP1 RPS2 RPS20 RPS21 RPS23 RPS24 RPS25 RPS27 RPS27L RPS28 RPS3 RPS3A RPS4X RPS6 RPS7 RPS8 RPS9 RPSA RRAS RRAS2 RRBP1 RRM1 RRP1 RRP12 RRP1B RRP7A RRP8 RRS1 RSAD1 RSL1D1 RTCB RTN3 RTN4 RTRAF RUVBL1 RUVBL2 S100A10 S100A11 S100A16 S100A4 S100A6 SAE1 SAFB SAFB2 SAMD4B SAP18 SAP30BP SARS2 SART1 SART3 SCAF11 SCFD1 SCFD2 SCRIB SDCBP SDHA SDHB SDR39U1 SEC11A SEC13 SEC22B SEC23A SEC23IP SEC24C SEC61A1 SEC61B SEC61G SEH1L SENP3 SEPTIN10 SEPTIN2 SEPTIN7 SEPTIN9 SERBP1 SERPINB1 SERPINH1 SETSIP SETX SF1 SF3A1 SF3A2 SF3A3 SF3B1 SF3B2 SF3B3 SF3B4 SF3B5 SF3B6 SFPQ SFXN1 SFXN3 SGPL1 SHCBP1 SHMT2 SHROOM3 SHTN1 SIN3A SIPA1L3 SIRT3 SKP1 SLC16A1 SLC16A3 SLC1A5 SLC25A1 SLC25A10 SLC25A11 SLC25A12 SLC25A13 SLC25A15 SLC25A18 SLC25A3 SLC25A4 SLC25A5 SLC25A6 SLC27A2 SLC2A1 SLC30A1 SLC30A5 SLC30A7 SLC3A2 SLC4A1AP SLC4A7 SLC75A1 SLC7A5 SLIRP SLTM SMARCA1 SMARCA2 SMARCA5 SMARCB1 SMARCC2 SMARCD2 SMARCD3 SMARCE1 SMC1A SMC2 SMC3 SMC4 SMCHD1 SNRNP200 SNRNP40 SNRNP70 SNRPA1 SNRPB2 SNRPC SNRPD1 SNRPD2 SNRPF SNRPN SNTB2 SNU13 SNW1 SON SPAG9 SPATA20 SPATS2 SPATS2L SPDL1 SPECC1 SPTAN1 SPTBN1 SPTLC1 SQLE SQOR SQSTM1 SRC SRCAP SRP14 SRP19 SRP54 SRP68 SRPRA SRPRB SRRM1 SRRM2 SRRT SRSF1 SRSF10 SRSF11 SRSF3 SRSF6 SRSF7 SSBP1 SSR4 SSRP1 STAMBPL1 STAT1 STAT3 STAU1 STAU2 STBD1 STIM1 STMN1 STOM STOML2 STRAP STT3A STT3B STXBP3 SUCLA2 SUCLG1 SUCLG2 SUGP2 SUMF1 SUPT16H SUPT5H SUPT6H SURF4 SURF6 SYMPK SYNCRIP SYNE1 SYNM SYNPO SYNRG SYTL4 TACC1 TAF15 TAF4 TAGLN2 TAMM41 TARDBP TARS2 TASOR TASOR2 TAX1BP1 TAX1BP3 TBCB TBL2 TBL3 TCERG1 TCOF1 TCP1 TECR TEX10 TEX264 TFAM TFB2M TFG TFRC TGM2 THNSL1 THOC2 THOC3 THOC6 THRAP3 TIMM23 TIMM29 TIMM50 TJP1 TKT TLN1 TM9SF3 TMEM165 TMEM33 TMF1 TMLHE TMOD3 TMPO TNIK TNPO1 TNRC6A TNS3 TOMM22 TOMM40 TOMM70 TOP2A TOP2B TOP3A TOR1AIP1 TOR1AIP2 TOR4A TP53BP1 TPD52L2 TPR TPX2 TRA2A TRA2B TRAP1 TRIM23 TRIM24 TRIM25 TRIM27 TRIM28 TRIP11 TRIP12 TRIP4 TRMT10C TRMT1L TRMT2B TRMT6 TRMT61A TRMT61B TRMU TRRAP TRUB2 TSFM TSG101 TSLIG3A TSR1 TTC19 TTI2 TTN TUBA1C TUBA3E TUBA4A TUBAL3 TUBB TUBB3 TUBB4A TUBB4B TUFM TWNK TXLNA TXN TXNDC12 TXNDC5 TXNRD1 U2AF2 U2SURP UACA UBA1 UBAP2 UBAP2L UBC UBE2L5 UBE2NL UBR5 UBTF UCHL1 UGDH UHRF1 UNC93B1 UPF1 UQCRC1 UQCRC2 URB1 USP10 USP34 USP36 USP5 USP7 UTP14A UTP18 UTP20 UTP3 UTP4 UTP6 UTRN UTS2 VAMP5 VAPA VAPB VBP1 VCP VDAC1 VDAC2 VDAC3 VEZT VIM VMP1 VPS35 VPS72 VRK2 VRK3 VWA8 WDHD1 WDR18 WDR3 WDR33 WDR36 WDR43 WDR82 WDR83 WRNIP1 XAB2 XIAP XPO1 XPR1 XRCC5 XRCC6 XRN2 YARS2 YBX1 YBX3 YLPM1 YTHDC2 YTHDF3 YWHAE YWHAQ YWHAZ ZC3H11A ZC3H14 ZC3H18 ZC3HAV1 ZCCHC3 ZCCHC8 ZFP42 ZFP91 ZFR ZFYVE16 ZMAT2 ZMYM3 ZMYND8 ZNF148 ZNF185 ZNF207 ZNF281 ZNF326 ZNF512 ZNF638 ZW10

Column: mmc3.xlsx-C_Comparison_other_studies-Gene_symbol
Genes (1758): AAAS AARS2 AATF ABCC1 ABCC3 ABCC5 ABCD3 ABCF1 ABCF2 ABHD12 ACAA1 ACAA2 ACACA ACACB ACAD8 ACAD9 ACADM ACADS ACADSB ACADVL ACAT1 ACBD3 ACBD5 ACIN1 ACLY ACO2 ACOT1 ACOT7 ACOT9 ACSF3 ACSL3 ACSM3 ACSS1 ACTA2 ACTG1 ACTL6A ACTN1 ACTN4 ACTR2 ACTR3 ACYP2 ADAR ADNP AFAP1 AFF4 AGFG1 AGMAT AGO2 AGPS AHCTF1 AHCY AHCYL2 AHNAK AHNAK2 AHSA1 AIFM1 AIFM2 AIMP2 AK2 AKAP1 AKAP13 AKAP8 AKR1B1 AKR1B10 AKR1B15 AKR1C1 AKR1C2 AKR1C3 ALAS1 ALDH18A1 ALDH1A1 ALDH1B1 ALDH2 ALDH3A1 ALDH3A2 ALDH3B1 ALDH4A1 ALDH7A1 ALG2 ALYREF ANAPC7 ANK3 ANKLE2 ANKRD17 ANLN ANTXR1 ANXA1 ANXA11 ANXA4 ANXA7 AP1G1 AP2A1 AP2B1 AP2M1 AP2S1 APOBEC3D AQR ARCN1 ARF1 ARF4 ARF5 ARF6 ARFGAP1 ARGLU1 ARHGEF17 ARID1A ARID1B ARL1 ARL6IP4 ARL8A ARPC2 ARPC3 ARPC4 ASCC1 ASCC2 ASCC3 ASPH ATAD1 ATAD2 ATAD3A ATAD3B ATL3 ATP13A1 ATP1A1 ATP2A1 ATP2A2 ATP2B4 ATP2C1 ATP5F1A ATP5F1B ATP5F1C ATP5MF ATP5MG ATP5MK ATP5PD ATP5PO ATP6V0D1 ATP6V1A ATP6V1G2 ATRX ATXN2L AUP1 AURKB AXL BABAM2 BAG2 BASP1 BAZ1A BAZ1B BCAP31 BCAS2 BCKDHA BCKDK BCLAF1 BET1 BLM BLVRA BMS1 BOD1L1 BOLA2 BOP1 BPHL BPTF BRCA1 BRD4 BRIP1 BRIX1 BTF3 BTRC BUB3 BUD13 BZW1 C17orf75 C1QBP C1orf35 C1orf53 C8orf82 CAD CALD1 CAMK2D CAND1 CANX CAPN1 CAPN2 CAPNS1 CAPRIN1 CAPZA1 CAPZA2 CAPZA3 CAPZB CARM1 CAST CAV1 CAVIN1 CBX1 CBX3 CBX5 CCAR1 CCAR2 CCDC12 CCDC137 CCDC47 CCDC6 CCDC78 CCNK CCNT1 CCT2 CCT3 CCT4 CCT5 CCT6A CCT7 CCT8 CD2BP2 CD44 CDC16 CDC27 CDC40 CDC42 CDC5L CDC73 CDCA2 CDCA5 CDCA8 CDH2 CDIPT CDK1 CDK13 CDK5RAP1 CDK9 CDS2 CEBPB CEBPZ CELF1 CENPF CENPV CEP350 CFAP263 CFL1 CHAMP1 CHCHD3 CHCHD4 CHD4 CHERP CHMP4B CHMP6 CHTOP CISD2 CIT CIZ1 CKAP4 CKAP5 CLCC1 CLINT1 CLMN CLPB CLPX CLTA CLTC CLUH CMAS CMC4 CMTR1 CNOT1 CNOT12 CNOT9 CNP COASY COIL COMT COPA COPB1 COPS3 COQ6 COQ8A COQ8B CORO1B CORO1C COX17 COX4I1 COXFA4 CPNE1 CPNE3 CPNE4 CPNE7 CPOX CPS1 CPSF1 CPSF2 CPSF3 CPSF4 CPSF6 CPSF7 CPT1A CPT2 CREBBP CRIP1 CRKL CRNKL1 CRNN CROCC CRYZ CS CSDE1 CSE1L CSNK1E CSNK2A3 CSRP2 CSTB CSTF1 CSTF2 CSTF3 CTAGE6 CTBP2 CTNNA1 CTNNB1 CTNND1 CTPS1 CTR9 CTSB CTTN CUL4A CUL4B CUX1 CWC15 CYBC1 CYFIP2 CYP24A1 CYP2S1 DAP3 DARS1 DARS2 DBN1 DBT DCAF7 DCBLD2 DCD DCTN1 DCTN2 DDX1 DDX10 DDX17 DDX18 DDX21 DDX23 DDX24 DDX27 DDX28 DDX31 DDX39B DDX3X DDX3Y DDX42 DDX46 DDX47 DDX5 DDX50 DDX52 DDX54 DDX56 DDX6 DDX60L DECR1 DECR2 DEK DERL1 DGUOK DHCR7 DHRS7 DHX15 DHX16 DHX29 DHX30 DHX35 DHX36 DHX37 DHX38 DHX57 DHX8 DHX9 DIDO1 DIMT1 DIS3 DKC1 DLAT DLD DLST DMAP1 DNAJA1 DNAJA2 DNAJA3 DNAJB6 DNAJC11 DNAJC13 DNAJC7 DNM3 DNMT1 DNTTIP2 DOCK7 DPF2 DPM1 DPM3 DPY30 DPYSL2 DRG1 DSG2 DSP DSTN DUT DYNC1H1 DYNLL1 EARS2 EBNA1BP2 ECH1 ECHDC1 ECHS1 ECI1 ECI2 ECT2 EDC3 EDC4 EEA1 EEF1B2 EEF1D EEF1E1 EEF1G EEF2 EFHD2 EFTUD2 EGFR EGLN1 EHMT1 EIF2AK2 EIF2S2 EIF2S3B EIF3A EIF3B EIF3CL EIF3D EIF3E EIF3F EIF3G EIF3H EIF3I EIF3J EIF3K EIF3L EIF4A1 EIF4A3 EIF4B EIF4G1 EIF4G2 EIF4H EIF5 EIF5AL1 EIF5B EIF6 ELAC2 ELAVL1 ELOC ELOVL5 EMD EMG1 ENO1 EP400 EPB41L1 EPB41L2 EPHA2 EPRS1 EPS8L2 ERAL1 ERBIN ERH ERLIN1 ERLIN2 ERO1A ESF1 ESYT1 ESYT2 ETF1 ETFA ETFB ETFDH ETHE1 EWSR1 EXOSC10 EXOSC2 EXOSC3 EXOSC4 EXOSC5 EXOSC6 EXOSC7 EXOSC8 EXOSC9 EZR FADS2 FAHD2A FAM120A FAM120C FAR1 FARS2 FARSA FARSB FASN FASTKD1 FASTKD2 FASTKD4 FASTKD5 FBL FBLL1 FBXO22 FCF1 FDXR FECH FGF2 FH FHL2 FIP1L1 FKBP15 FKBP3 FKBP4 FKBP8 FLAD1 FLNA FLNB FLOT1 FLOT2 FMR1 FN3KRP FNDC3A FNDC3B FOSL1 FOSL2 FOXRED1 FTSJ3 FUBP1 FUBP3 FUS FXR1 FXR2 G3BP1 G3BP2 G6PD GANAB GAPDH GARS1 GART GATAD2B GATD3 GCN1 GEMIN4 GEMIN5 GFM1 GFM2 GFPT1 GGCT GIGYF2 GIPC1 GLDC GLRX GLRX5 GLS GLUD2 GLYR1 GMPS GNA13 GNAI1 GNAI3 GNAS GNB1 GNG12 GNL2 GNL3 GNL3L GOLGA2 GOLGA4 GOLGB1 GOPC GOSR2 GOT2 GPATCH1 GPATCH4 GPD2 GPRC5A GPX1 GRAMD1A GRB2 GRPEL1 GRSF1 GRWD1 GSK3B GSPT1 GSTK1 GSTP1 GTF2A1 GTF2I GTF3C1 GTF3C3 GTF3C4 GTF3C5 GTPBP4 GTPBP6 H1-10 H1-3 H1-4 H2AC11 H2AC21 H2AZ2 H2BC1 H2BC4 H3-7 H4C1 HACD3 HACL2 HADH HADHA HADHB HARS2 HAUS5 HBD HCCS HCFC1 HDAC2 HDHD3 HDHD5 HDLBP HEATR1 HELLS HEXIM1 HIP1 HIVEP3 HK1 HKDC1 HLA-C HLA-G HM13 HMGCL HMOX2 HNRNPA0 HNRNPA1L2 HNRNPA2B1 HNRNPA3 HNRNPAB HNRNPC HNRNPD HNRNPDL HNRNPF HNRNPH1 HNRNPH2 HNRNPH3 HNRNPK HNRNPL HNRNPLL HNRNPM HNRNPR HNRNPU HNRNPUL1 HNRNPUL2 HP1BP3 HPCA HPGD HPRT1 HRAS HSD17B10 HSD17B12 HSDL2 HSP90AA1 HSP90AB1 HSP90B1 HSPA1A HSPA2 HSPA4 HSPA5 HSPA8 HSPA9 HSPB1 HSPBP1 HSPD1 HSPE1 HSPH1 HTATSF1 HUWE1 IARS1 IARS2 IBA57 IDH2 IDH3A IDH3B IDH3G IFI16 IGBP1 IGF2BP1 IGF2BP3 IK ILF2 ILF3 IMMT IMPDH2 INA INCENP INF2 INPP5K INTS13 INTS6 IPO7 IQGAP1 ISCA1 ISCA2 ISCU ISOC2 ISY1 ITGB1 ITGB4 ITIH6 ITPR3 ITPRID2 JAK1 JPT1 JPT2 JUNB JUND JUP KANK1 KATNAL2 KDELR1 KDM2A KHDRBS1 KHSRP KIAA1671 KIDINS220 KIF18B KIF20B KIF23 KIF2A KIF4A KIF5B KIFC1 KIFC3 KPNA1 KPNA2 KPNA4 KPNB1 KRT18 KTN1 KYNU L2HGDH L3MBTL2 LACTB LACTB2 LANCL2 LARP1 LARP4 LARP4B LARP7 LARS1 LARS2 LAS1L LASP1 LBR LCLAT1 LDHA LDHB LDLR LEO1 LETM1 LGALS1 LGALS3BP LIG3 LIMA1 LIMCH1 LLPH LMNA LMNB1 LMNB2 LMO7 LOC102724594 LONP1 LPCAT1 LPCAT2 LRPPRC LRRC59 LRRFIP1 LSG1 LSM12 LSM14A LUC7L2 LUC7L3 LUZP1 LYAR LYRM7 MACF1 MACROH2A1 MAGOH MAIP1 MAP1B MAP4 MAPK1IP1L MAPRE1 MARCKS MARS1 MAT2A MAT2B MATR3 MAVS MBD1 MBD3 MBNL2 MBOAT7 MCCC1 MCCC2 MCM2 MCM3 MCM3AP MCM4 MCM5 MCM6 MCM7 MCU MDH2 MDN1 MED1 MED23 METTL17 MFF MGA MGME1 MGST1 MGST3 MICU2 MISP MKI67 MLF2 MLH1 MLPH MOCS2 MOSPD2 MPHOSPH6 MPRIP MRE11 MRM3 MRPL10 MRPL12 MRPL13 MRPL14 MRPL15 MRPL16 MRPL17 MRPL2 MRPL20 MRPL21 MRPL22 MRPL23 MRPL24 MRPL28 MRPL37 MRPL38 MRPL39 MRPL4 MRPL41 MRPL43 MRPL44 MRPL47 MRPL49 MRPL50 MRPL53 MRPL58 MRPL9 MRPS11 MRPS15 MRPS16 MRPS18A MRPS18B MRPS18C MRPS2 MRPS21 MRPS22 MRPS23 MRPS26 MRPS27 MRPS28 MRPS30 MRPS31 MRPS34 MRPS35 MRPS5 MRPS6 MRPS7 MRPS9 MSH2 MSH6 MSN MSRB2 MT-CO2 MTA1 MTA2 MTCH2 MTDH MTFR1 MTG1 MTHFD1 MTHFD1L MTHFD2 MTIF2 MTO1 MTPAP MTPN MTREX MTUS1 MVP MXRA7 MYBBP1A MYEF2 MYH10 MYH14 MYH9 MYL6 MYL9 MYLK MYO15B MYO18A MYO19 MYO1B MYO1C MYO1E MYO5A MYO6 MYOF NACA NADK2 NAP1L1 NARS2 NASP NAT10 NBAS NBN NCBP1 NCBP3 NCKAP1 NCOA5 NCOR1 NCOR2 NDC1 NDFIP1 NDUFA10 NDUFA5 NDUFA9 NDUFS1 NDUFS2 NDUFS3 NDUFS6 NDUFV1 NDUFV2 NEK9 NELFE NEMP1 NF2 NFS1 NFU1 NHERF2 NHS NIFK NIN NIP7 NIPSNAP2 NKRF NLRX1 NMD3 NME1 NNMT NNT NOL10 NOL11 NOL6 NOL9 NOM1 NONO NOP2 NOP56 NOP58 NOSIP NPM1 NPM3 NQO1 NR3C1 NRAS NSA2 NSDHL NSF NSFL1C NSUN2 NT5DC2 NTPCR NUBPL NUCLEOLIN NUDC NUDT16L1 NUDT19 NUDT21 NUFIP2 NUMA1 NUMB NUP107 NUP133 NUP153 NUP155 NUP160 NUP188 NUP205 NUP214 NUP35 NUP50 NUP54 NUP58 NUP62 NUP85 NUP88 NUP93 NUP98 NXF1 OAT OCIAD2 ODAD1 OGDH OGT ORC3 ORC5 OTUB1 OXCT1 P4HB PABPC1 PABPC4 PABPN1 PAF1 PAICS PAIP1 PAK2 PALLD PALS1 PARK7 PARN PARP1 PARP4 PARS2 PAWR PBXIP1 PC PCBP1 PCBP2 PCCA PCCB PCED1B PCK2 PCLAF PCM1 PCMT1 PCNA PDCD11 PDCD6IP PDE12 PDHA1 PDHB PDHX PDIA3 PDIA6 PDLIM1 PDLIM7 PDPR PDS5A PDZD11 PEF1 PES1 PEX14 PFDN2 PFKP PFN2 PGAM5 PGD PGLS PGS1 PHB1 PHB2 PHC2 PHF5A PHF6 PHLDB2 PHRF1 PIK3C2A PINX1 PITRM1 PKM PLEC PLK1 PLOD2 PLPBP PLRG1 PLS3 PML PMPCA PMPCB PMS1 PNN PODXL POGZ POLA1 POLD1 POLD4 POLDIP2 POLDIP3 POLR1E POLR1F POLR2A POLR2B POLR2C POLR2E POLR2H POLR2I POLRMT POMZP3 PON2 POP4 POTEJ PPA1 PPA2 PPIA PPIB PPIE PPIF PPIG PPIL1 PPIL4 PPL PPOX PPP1CA PPP1CB PPP1CC PPP1R10 PPP1R12A PPP1R15B PPP1R9A PPP2R1A PPP2R2A PPP4R3B PPP6R3 PRAF2 PRDX1 PRDX3 PRDX5 PREB PREX1 PRKACA PRKCA PRKDC PRMT1 PRMT5 PRORP PRPF19 PRPF3 PRPF31 PRPF38A PRPF38B PRPF4 PRPF40A PRPF6 PRPF8 PRRC1 PRRC2C PRSS3 PSAT1 PSMC1 PSMC2 PSMC3 PSMC4 PSMC5 PSMC6 PSMD2 PSMD3 PSME1 PSME2 PSME3 PSME3IP1 PSPC1 PTBP1 PTBP3 PTCD3 PTGR1 PTPN1 PTPN11 PTRH2 PUF60 PUM1 PUM3 PUS1 PYCR1 PYCR2 PYGB PYROXD2 QARS1 RAB10 RAB11B RAB11FIP1 RAB11FIP5 RAB13 RAB14 RAB18 RAB1A RAB1B RAB21 RAB2B RAB32 RAB34 RAB35 RAB3B RAB5A RAB5C RAB6A RAB7A RAB8A RAB9A RAC2 RACGAP1 RACK1 RAD21 RAD23B RAD50 RAE1 RAI1 RAI14 RALY RAN RANBP2 RANBP3 RANBP6 RANGAP1 RAP1B RAP2B RAPGEF6 RARS1 RARS2 RBBP4 RBBP6 RBBP7 RBFOX1 RBM10 RBM12B RBM14 RBM15 RBM17 RBM22 RBM25 RBM27 RBM28 RBM39 RBM47 RBM4B RBM7 RBM8A RBMS2 RBMX2 RBMXL1 RCC1 RCC1L RCC2 RCL1 RDH11 RECQL RFC2 RFC3 RFC4 RGPD2 RGPD8 RHBDD2 RHEB RHOC RHOG RHOT2 RIF1 RING1 RINT1 RIOX1 RIOX2 RIPOR2 RLIG1 RMP64 RNF121 RNF20 RNF213 RNF40 RNH1 RNMT RNPS1 RPF2 RPL10A RPL10L RPL11 RPL12 RPL13 RPL14 RPL15 RPL17 RPL18 RPL18A RPL19 RPL21 RPL22 RPL23 RPL23A RPL24 RPL26L1 RPL27 RPL27A RPL28 RPL29 RPL3 RPL30 RPL31 RPL32 RPL34 RPL35 RPL35A RPL36 RPL36AL RPL37A RPL38 RPL4 RPL5 RPL6 RPL7 RPL7A RPL8 RPL9 RPLP2 RPN1 RPN2 RPP14 RPP30 RPP38 RPRD2 RPS10 RPS11 RPS12 RPS13 RPS14 RPS15A RPS16 RPS17 RPS18 RPS19BP1 RPS2 RPS20 RPS21 RPS23 RPS24 RPS25 RPS27 RPS27L RPS28 RPS3 RPS3A RPS4X RPS6 RPS7 RPS8 RPS9 RPSA RRAS RRAS2 RRBP1 RRM1 RRP1 RRP12 RRP1B RRP7A RRP8 RRS1 RSAD1 RSL1D1 RTCB RTN3 RTN4 RTRAF RUVBL1 RUVBL2 S100A10 S100A11 S100A16 S100A4 S100A6 SAE1 SAFB SAFB2 SAMD4B SAP18 SAP30BP SARS2 SART1 SART3 SCAF11 SCFD1 SCFD2 SCRIB SDCBP SDHA SDHB SDR39U1 SEC11A SEC13 SEC22B SEC23A SEC23IP SEC24C SEC61A1 SEC61B SEC61G SEH1L SENP3 SEPTIN10 SEPTIN2 SEPTIN7 SEPTIN9 SERBP1 SERPINB1 SERPINH1 SETSIP SETX SF1 SF3A1 SF3A2 SF3A3 SF3B1 SF3B2 SF3B3 SF3B4 SF3B5 SF3B6 SFPQ SFXN1 SFXN3 SGPL1 SHCBP1 SHMT2 SHROOM3 SHTN1 SIN3A SIPA1L3 SIRT3 SKP1 SLC16A1 SLC16A3 SLC1A5 SLC25A1 SLC25A10 SLC25A11 SLC25A12 SLC25A13 SLC25A15 SLC25A18 SLC25A3 SLC25A4 SLC25A5 SLC25A6 SLC27A2 SLC2A1 SLC30A1 SLC30A5 SLC30A7 SLC3A2 SLC4A1AP SLC4A7 SLC75A1 SLC7A5 SLIRP SLTM SMARCA1 SMARCA2 SMARCA5 SMARCB1 SMARCC2 SMARCD2 SMARCD3 SMARCE1 SMC1A SMC2 SMC3 SMC4 SMCHD1 SNRNP200 SNRNP40 SNRNP70 SNRPA1 SNRPB2 SNRPC SNRPD1 SNRPD2 SNRPF SNRPN SNTB2 SNU13 SNW1 SON SPAG9 SPATA20 SPATS2 SPATS2L SPDL1 SPECC1 SPTAN1 SPTBN1 SPTLC1 SQLE SQOR SQSTM1 SRC SRCAP SRP14 SRP19 SRP54 SRP68 SRPRA SRPRB SRRM1 SRRM2 SRRT SRSF1 SRSF10 SRSF11 SRSF3 SRSF6 SRSF7 SSBP1 SSR4 SSRP1 STAMBPL1 STAT1 STAT3 STAU1 STAU2 STBD1 STIM1 STMN1 STOM STOML2 STRAP STT3A STT3B STXBP3 SUCLA2 SUCLG1 SUCLG2 SUGP2 SUMF1 SUPT16H SUPT5H SUPT6H SURF4 SURF6 SYMPK SYNCRIP SYNE1 SYNM SYNPO SYNRG SYTL4 TACC1 TAF15 TAF4 TAGLN2 TAMM41 TARDBP TARS2 TASOR TASOR2 TAX1BP1 TAX1BP3 TBCB TBL2 TBL3 TCERG1 TCOF1 TCP1 TECR TEX10 TEX264 TFAM TFB2M TFG TFRC TGM2 THNSL1 THOC2 THOC3 THOC6 THRAP3 TIMM23 TIMM29 TIMM50 TJP1 TKT TLN1 TM9SF3 TMEM165 TMEM33 TMF1 TMLHE TMOD3 TMPO TNIK TNPO1 TNRC6A TNS3 TOMM22 TOMM40 TOMM70 TOP2A TOP2B TOP3A TOR1AIP1 TOR1AIP2 TOR4A TP53BP1 TPD52L2 TPR TPX2 TRA2A TRA2B TRAP1 TRIM23 TRIM24 TRIM25 TRIM27 TRIM28 TRIP11 TRIP12 TRIP4 TRMT10C TRMT1L TRMT2B TRMT6 TRMT61A TRMT61B TRMU TRRAP TRUB2 TSFM TSG101 TSLIG3A TSR1 TTC19 TTI2 TTN TUBA1C TUBA3E TUBA4A TUBAL3 TUBB TUBB3 TUBB4A TUBB4B TUFM TWNK TXLNA TXN TXNDC12 TXNDC5 TXNRD1 U2AF2 U2SURP UACA UBA1 UBAP2 UBAP2L UBC UBE2L5 UBE2NL UBR5 UBTF UCHL1 UGDH UHRF1 UNC93B1 UPF1 UQCRC1 UQCRC2 URB1 USP10 USP34 USP36 USP5 USP7 UTP14A UTP18 UTP20 UTP3 UTP4 UTP6 UTRN UTS2 VAMP5 VAPA VAPB VBP1 VCP VDAC1 VDAC2 VDAC3 VEZT VIM VMP1 VPS35 VPS72 VRK2 VRK3 VWA8 WDHD1 WDR18 WDR3 WDR33 WDR36 WDR43 WDR82 WDR83 WRNIP1 XAB2 XIAP XPO1 XPR1 XRCC5 XRCC6 XRN2 YARS2 YBX1 YBX3 YLPM1 YTHDC2 YTHDF3 YWHAE YWHAQ YWHAZ ZC3H11A ZC3H14 ZC3H18 ZC3HAV1 ZCCHC3 ZCCHC8 ZFP42 ZFP91 ZFR ZFYVE16 ZMAT2 ZMYM3 ZMYND8 ZNF148 ZNF185 ZNF207 ZNF281 ZNF326 ZNF512 ZNF638 ZW10
